Paper: PMC11799275
Source: Rummagene, which extracts columns of genes from supplementary tables. Genes are given as human symbols even where the study used another organism, and not in the table's order.

Column: Table1.docx-0-id
Genes (86): HS3ST5 FREM2 FABP4 CFB S100A9 ICOS WNT11 SORL1 ASPM DAPL1 C2 TOP2A TP63 CXCL13 PAX5 PPBP LAMP3 TDO2 WIF1 CEACAM6 SLITRK6 FCN3 CXCL6 BAMBI LYN LEAP2 RBP4 FABP6 UST DUSP5 MTUS2 NIPAL4 PBK LAX1 TIGIT ENTPD5 TACR3 PLEKHH1 S100A8 GOLT1A SCUBE2 SGK2 SERPINA1 TAFA2 KRT20 CRTAC1 SHROOM1 LTF KIF23 NLRP7 TDRD5 HMMR NPHS2 P2RY6 FPR1 DCDC2 MELK TMEM97 KCNJ15 RBP5 SIX2 HMGCS2 BHMT PPP1R9A CYP4F8 CWH43 DTL SIT1 VSTM2A ABCC4 BMAL2 NUSAP1 FCRL3 NCF2 PLAC8 CRISP3 HS3ST6 IFI27 HAPLN3 MORC1 RASGRP1 CLC HSPA6 AKR1C3 CEP55 AQP9

Column: Table1.docx-5-A1BG
Genes (239): APLNR ALPK2 CCL22 PRG2 ANKRD50 ALPL CLBA1 ALDH5A1 SPACDR CCL1 AADAT PRKAA2 BMAL2 CCL17 ARC PRSS12 CALCRL PRSS36 BHMT BTC PTP4A3 PTPRF CCNO CAPS2 ALDH3B2 AGBL2 APOBEC3B ATP2C2 ACOT11 ACER1 BCAT2 ABCD3 BMPER PROK1 ADAMTS14 FYB2 BPIFA1 PIGZ ARL14 PLA2G2A BATF3 PRR15L ATF7IP2 PRR15 ALX3 CEP15 PPP1R36 BTBD16 BSPRY PM20D1 AMDHD1 PPARG ARID5A PTCH1 AQP3 RAB27B POU4F1 PHLDA1 PGAP1 PEX11A AP1S3 PTGDS ANXA10 ACVR2B AREG PCBD1 PLK3 ATOH8 ADAM22 PRDM1 CAPG BEST2 ALOX5 CASQ1 PNP PVALB PRDM13 B3GNT5 BHLHE41 AMOT PMP2 BAMBI ACSM3 ACSL5 PIGR CD84 AKAP1 C3orf52 AGT CD80 PFN2 RAB31 CCL8 AR PCBP3 CBLC ALOXE3 ABRA C20orf96 PLS1 PLXNB1 ALDOB CD83 APOLD1 PTPN13 CCNE2 BDKRB1 RAB17 PLAG1 PDE10A BMX EPOP BCKDHB ABCC4 PROM1 ANO4 ACADL PLEKHA6 PLOD2 BTBD8 RAB15 ALDH1L1 ATP1A4 PLEKHH1 AGR2 ADM ANKRD36B AMIGO2 PAQR4 PKP2 CCL7 ZNF552 PTER AKR1C1 ANKFN1 PLCE1 ADRA1B CARD11 C1orf210 POF1B CAPN9 ADAMTS4 ASS1 PTGES PGLYRP1 PFKFB3 QPRT CD9 ACSF2 PCDH17 PHEX ALCAM PPM1J ACVR2A ARL5B ATP7B ACOXL ARMCX4 PLAUR PKHD1 B3GNT3 CD96 C3orf80 CCDC42 PPP2R2B ARSF PPBP DORIP1 BPGM CABP2 PCSK1 CCL25 PLLP ACTL9 CAB39L CD86 PTGR1 PSCA C9orf152 LMTK1 CAPN13 PTCHD1 PPP1R1B ABCC5 PPFIBP2 ASPN ABHD3 PRSS33 CAT ATP1B1 PLEK2 C2orf15 DNAAF8 CD8A ALDH4A1 ANXA9 PPP6R1 BCAS1 C10orf90 ANKS4B CAPS ANKRD45 PTPRU B3GALT2 AP1M2 CATSPER1 PLAU PTPRR ATP8B1 PPM1L PPP1R9A ASTN1 PRSS21 CDC42EP3 AGR3 BASP1 PLA2R1 CCL24 ANO6 PYROXD2 ADHFE1 AXDND1 ATF3 PITPNM3 PLCH1 PLEKHG6 ACSM1 AKR1C3 RAB25 PTGS2 BDNF ABCC3 CFAP97D1 PF4V1 ANKRD36 AIRE LIAT1 AVIL PPP1R15A

Column: Table1.docx-5-ADH7
Genes (236): CDC25C COL6A2 FKBP10 IGSF3 IKZF3 CD207 GZMK GFRA1 CYP2C18 C7 GRAP2 HTR1D GPR19 HELB HSD11B1 DBH IFIH1 CDKN1C CKAP2 HLA-DOA HK3 HLA-DMA TAFA5 CLDN11 ADRA2C ICAM4 EXO1 ELOVL7 IFIT2 CENPW IFI6 CXCL12 WNT5A FXYD1 FAM111B IFNG HCLS1 COL4A6 CADM3 DPT CDCA5 CA4 BUB1B BBOX1 CEACAM6 GLDC FZD7 GRAP WNT7A DSEL TAFA2 ASPHD2 AFF3 CDKN3 ART5 IFIT1 FBLN1 ENPP4 GRAMD1A WNT16 IGFLR1 WDR72 HCST HTRA4 CRYGD ASPM HSH2D F10 GPR18 WNT10B ICAM1 GATA6 COLEC12 FBLL1 IGSF9 HAVCR2 GSTT1 HORMAD1 IGFN1 BTG2 GZMB FGFBP1 PIMREG CDCA3 CPNE7 HLA-DMB CDO1 CPN2 CDCA2 IL21 FBXO17 CCNA2 FNDC1 NALF2 H1-6 GINS2 BUB1 IKZF1 GPR183 IL16 HVCN1 CDC42EP2 IFIT3 IL18BP CDK1 CILP2 IDO1 EBF2 EVC C1QTNF4 CEP55 EPDR1 DCHS1 CYP2D6 HERC5 COL6A1 ATP12A CHGB COLQ ANLN BST1 C1QL1 CBLN2 APOL4 COL6A5 CCK CORIN ADRA1D COL13A1 CYS1 IL21R IGSF6 ALDH1A2 DOK6 IL10RA DIO3 C16orf89 GPSM3 CFD IL12RB1 CCNB2 E2F2 DACH2 CNIH3 CDC20 DEPDC1B GRAMD1B BRDT FAM181B FBN2 WNT2 CSGALNACT1 IL27RA HCAR1 FAM107A AURKA HLA-DQA1 DEPDC1 HLA-DPA1 HCK IFITM1 IFI44L GPRIN3 IL18RAP IDO2 CD1A CCNB1 ATP1B2 HSF5 DMRTA1 ALKAL2 IL17F DTL DEFA6 GGH CDT1 DRD1 ICOS FGF9 GRB14 COL12A1 IFITM3 CENPE HLA-DQB1 ICAM3 B3GAT1 COL24A1 FBLN5 FRY EDIL3 CADM2 IL23R DLGAP5 PLAAT2 CENPK CD70 IFITM2 WFDC2 GUCA1C CENPM GPR174 AVPR2 CDCA8 FOXM1 WFDC10B CDC45 ESCO2 CASR AXIN2 GTSF1 IGLL1 IL26 FBXL13 IL12RB2 CLSPN AURKB GPR84 C1QTNF7 FBLN7 GPR65 CKAP2L C4BPB BIRC5 HHEX CHAC2 GATA5 HLA-DOB GZMA FRRS1 CDH12 HLA-DPB1 FBLN2 CENPF GABBR2 BRIP1 ASF1B

Column: Table1.docx-5-LOC100130428
Genes (227): HOOK2 SH2D3C MMP3 MACROD2 IL22RA2 NFKB2 MAL2 H3C2 IL13RA2 LRP5 MST1R MORC1 ID1 IRAG2 HS3ST5 SGTB HRH2 HOXA2 MADCAM1 IDH1 HHLA2 NTN4 LRRC36 SH2D1A P4HA3 OLFM4 LYPD6 H4C8 HOXA5 H1-3 OSM MMP1 IGFBPL1 NINJ2 HGF LRRC15 MLPH OVOL2 IGFBP3 HS6ST2 PALM3 LPIN3 OSBPL3 MAP3K8 LYPD6B ICA1 MMP13 MEIS2 ILDR1 MARCO MYBPC2 HPR HOXB5 LYVE1 MYADM ISL1 HNF1B IL17B MYBL2 HSPA6 IGSF21 MTUS2 ICAM5 PADI3 IL6 OTOS HP NPHS2 OLIG1 MUC1 MT1X MGST1 IFNE NAMPT MID1 MUC15 MT1F MSMO1 NHSL2 ZFP36 SH3BGRL2 MCCC1 ME3 HOXB13 HOXD13 MMP10 P2RY14 MXD1 MFSD6L HIP1 MYEOV IL10 HOXC9 MAFF MARVELD2 IGFL2 NLRP12 HOXA13 MSC IL24 NEUROG1 LRRTM1 PABPC1L HOXA3 ODAM H2BC21 MYO5C HNF4G PWWP3B LPIN1 MMP12 OSR1 NOX1 HEMK2 NELL2 LOX H2BC12 IL11 MT1G NRG4 MEFV LPAR3 MPP7 NR4A3 MIA2 MSMB HMOX1 OGFRL1 HNMT OR51E1 MEX3B OSMR NFKBIZ IL23A NEFL NPHS1 IL20RA OR5P2 MMRN1 MOGAT3 MX2 OPALIN H1-2 NPTX2 HPSE LRRC31 SIGLEC1 NME5 H2AC17 LRRC4 SH2B3 H4C1 LY6H NR1H4 NRG1 MT2A HSD11B2 HS3ST6 IRF6 NR4A2 IHH SGK1 HMGCS2 MYBPH H2BC5 IL1B MLIP HOXB6 LRRD1 NSUN6 NEU4 NOD2 LYPD1 MAST1 PAPSS2 LOXL2 MT1H TMT1A IFI27 IKZF2 LUZP2 MUC2 HOXA6 INSIG1 METAP1 MMD HOXA11 ICAM2 MYBPC1 MSX2 H3C7 HMCN1 H2BC17 H2BC14 MPPED2 PACRG IER3 MECOM H3C8 HRK MRAP2 NNMT NFIL3 HOXD11 HOMER2 OR7A10 OVGP1 ITGAD SH2D2A IL1R2 NDST4 CIMAP1C NR2F6 H2AC4 HPGD IL13 NEDD4L MCTP1 MIPOL1 MAS1 NGFR NAALADL2 IL17C ITGA5 HOXD10 MAOA MPZL2

Column: Table1.docx-5-CRTAM
Genes (243): CCR7 DOCK5 CAMP CCL4 ELOVL2 CA12 CLEC4A CLEC12A C1QC CXCR1 CD36 FPR2 FASLG CTSS CC2D2B DNASE1L3 CLEC12B DPEP2 FOXP3 CXCL11 CYSLTR1 CYP1A2 CALHM3 C2 C3 POU2AF2 CD3E C4BPA EPHB1 CSGALNACT2 CD52 DOCK3 EAF2 FAR2 DENND1C CD3G EMP3 BTN3A1 CTSC FYN DENND3 GCA CD7 IL40 FCGR2A DOCK2 C1orf162 GLIPR2 CD300A CD3D DOCK11 CD1E CD247 C2CD4B GNGT2 CCL19 BTN2A2 GPR171 CCL20 EVI2B GBP5 BTNL3 CFAP20DC FLYWCH2 CX3CL1 CXCL9 FCN1 C2CD4A CCL5 CLC EMP2 FCRL5 CXorf65 CCR1 GPA33 EOMES CCL21 EFNB3 CD180 CD244 CASP1 CD2 CXCR3 EMB CTSZ CSMD3 DTX1 CIITA EEF1A2 CCL18 CARD16 GPNMB FCRL4 FCRLA DENND5A EBI3 GAB3 FCER1G GLTP EHD1 CCR6 CD1C GFI1 FLT3 FPR3 ELOVL5 CYTIP FPR1 C1QA DOCK4 DOK3 ENTPD1 DENND4A GLIPR1 CXCR6 FCGR2B CD22 CXCR2 FCHO1 CD5 CD6 CYRIA GAPT EBLN2 EPSTI1 DNAJC5B EVI2A GMFG FGL2 CYP4F8 CD40LG CALML6 CD163 GBP4 CCR10 CD27 CCR2 C1S BTLA CCR8 CSF2RB CXCR4 CYBB FYB1 CD226 DERL3 CAMK2N1 CD48 GPAT2 TASL FKBP11 CTRL GPR132 NIBAN1 CD79B FCRL3 BTK CTSW GLRX FMNL1 CLDND2 GFRA2 FNBP1L C1QB CXCL10 CSF2RA FSD1 F5 FCER2 CLEC10A CD33 GBP2 GIMAP2 CD28 FERMT3 CCR3 OTULINL ELMO1 FFAR2 C3AR1 CYTH4 FOLR2 CALHM6 DAZL CD37 SLA2 DMXL2 CTLA4 ERAP2 CA5A GNLY EFNA3 FCAR FCRL2 CD300LF CYFIP2 C9orf72 DNAJB9 CALB1 CASP5 SHISAL2A GBP3 FXYD7 EGF CSF3R GIMAP7 CST7 ENTHD1 CD72 CD53 FCRL1 TEKTL1 GPR15 CD19 FGR CSF1R GNG2 CD79A CASS4 C16orf54 DST CLEC2B CD14 CXCR5 DOCK10 CD69 CCR4 DDX60L C5AR1 DOK2 CD274 GHRL RIPOR2 GPR155 BTN3A2 GIMAP4 CD300C C3orf62 CXCL13 FLI1 CD38 FAS NIBAN3

Column: Table1.docx-5-ENC1
Genes (233): TMEM190 GGT6 VAV3 FMO3 EZH2 TMEM97 VAX2 ENGASE VIPR1 GCM1 HBEGF FGF10 FZD5 HEPACAM2 TMEM59L GPR160 TULP1 ERBB2 FAAH ENTREP1 GCNT4 VGLL1 TMEM45B TMEM54 F3 FZD6 FSIP1 HES1 UCN2 GALNT12 TRIM17 ZNF507 ZNF404 GNG8 TNFRSF21 FAM20A TTC39A TNFAIP6 FAM163A FSTL4 ZNF334 ERP27 FAT3 GHSR TMEM163 ZNF486 FOSL1 GIPC2 GSTM3 GALNT3 FBP1 VCAN UPP1 FOXD3 GATA2 FOSB GPR37L1 GSDMB HAPLN3 GEM GK5 TOM1L1 FREM2 TNFRSF12A TMEM184A TNFRSF18 USP35 GATM GJA5 TUBA1A TSPAN8 ERAP1 GADD45B GJB3 GOLT1A ERRFI1 TMEM232 VMO1 GPR4 GARIN1A F2RL2 UCP1 FAP TRIM31 EPCAM FMO5 EPHA1 FOS GPBAR1 ENTPD3 GLDN ZNF540 FAM3B GAP43 TRIM16 GCLC ENTREP2 ERBB3 GPRIN2 TSPAN15 VWCE EREG FNDC4 TMEM217 TSPAN1 GALNT6 FXYD3 GSTM1 GPRIN1 VPS18 GLA VEPH1 FXYD4 TSGA10IP GDF15 FOXR2 HAS1 GZMM GJB1 TP63 TUBB6 TNFRSF11B FBXL16 VWC2 TRPV6 CDC50B DNAI3 FAM149A TNFSF15 FAM169A FSIP2 GRIK1 GZMH FERMT1 ESRRG GPR39 FLRT3 UPK1B GPX2 TNNC1 GMNN FOLR3 G0S2 TTLL7 TXNRD1 UST VASN UTS2 EPHX4 TSPYL5 CLTRN EPB41L4B TREML4 TUBB2B FOXQ1 HAS2 GABRB3 EYA1 TMEM63C FZD3 EYA4 TNRC18 EPM2AIP1 FUT9 ENPP6 GRHL2 FUT7 HBM FAM43B ERN2 GSTM4 UTY FMO2 ERMP1 GDPD3 TNFSF9 VSIG2 ZNF320 VGF GPD1L UPK1A FGGY GDA GAD2 GPR17 FLNB UPK3A GRHL3 VTCN1 UPK2 FAM174B VILL UBQLNL FCAMR USP31 GLT1D1 FCGBP VSIG1 ERBB4 FOXA1 TSPAN12 TRAK1 RFLNB GARNL3 SACK1B TRIT1 GPHA2 GATA3 TSPAN6 TNFRSF8 FARP1 TMEM79 FAM167B ZNF514 GFRA3 TMEM88 VIP TPPP3 VSTM1 UBXN10 FCN3 FOXD1 TRIB1 GK3 ENTPD5 ENPP5 ACKR5 FGF11 TMEM158 FRMPD4 EPHX1 ZNF302 TNFAIP2

Column: Table1.docx-5-SCGB1A1
Genes (240): PTX3 BEST1 PTPN7 RAB39B RAB38 BIRC3 AIF1 AMELY ANXA6 TDRD9 ACP5 RASGRP1 ARHGAP30 RGL4 ASAP1 RHOH TK1 TMEM121B PRR5L TIMP3 TOP2A REM2 PRF1 SPDEF TPX2 CFB RASAL3 RELB PSTPIP2 SCD PLB1 RNASE2 PTGER2 ATP8B4 WNT11 ARL11 PTGER4 ALDH7A1 ARHGAP31 RAC2 TACR3 APOE XRRA1 POMC RBP5 TROAP SBK1 SAMSN1 RAB33A ALPK1 ASGR2 TRIP13 PTCRA SYT1 RUNX3 SCN4B S1PR4 THBS2 ADAM19 PLA2G2D BIN2 TDRD12 ARHGEF26 PSORS1C1 VSTM4 AICDA TCN1 PPP1R3C AP1S2 AKNA SORL1 SKA3 ARHGAP9 TCEAL2 ACTA1 PSPH WFDC1 ANKRD44 PLAC8 ASIP PRAM1 PLEKHO2 SPOCK1 SLC7A3 PLCL2 TIMP2 ARRB2 SEMA6A SGCA SLC30A2 SEMA3D ATM SMPD3 ANGPTL7 PVRIG ZNF711 ZNF469 RILPL2 RTN1 BCL2A1 RNF213 ATP9A ARPC1B PLXNC1 PTGIR PKIB SCML4 ANKRD55 ALOX15 SIM1 ADCY7 CELF2 SNAP91 RASGRP2 S100Z SPAG5 SKA1 AOAH VSTM2A RHBDF2 TBX2 RASGRP3 TAC3 CFP RASSF2 CES4A ABCD2 ANKRD18B ZBTB16 BST2 SLC27A6 RNASE3 SSTR1 PSMB9 SLIT2 AIFM3 SHISA3 TMEM119 SPC24 ANKRD34A ARHGAP32 TMOD1 ADA2 RNASE6 TYMS SHCBP1 BEND4 ZWINT ZFPM2 SGMS2 BLK TAC1 PLCL1 BFSP2 ALOX5AP ADAM8 ABCC2 PTPN22 RHOF SPC25 RAB27A TMEM132C AGAP2 RELT BATF2 PLEKHO1 TCF21 PRKCB ARHGAP24 BEX5 PTPN21 ANPEP PTPRJ ACSL1 TTR TTK APOC1 AZGP1 SP5 AMPD1 PROK2 ODAD4 ANGPTL6 ASGR1 PMCH PYHIN1 XRCC3 RGS18 ARHGAP4 RCSD1 PTPRC ADAM28 SRPX PNOC TFF1 PLEK ATG16L2 PSTPIP1 PTPRE PREX1 SLC2A4 WNT9B ADA RGS1 AIM2 SASH3 APOBR PLCB2 TMEM130 CETP PRKCQ APBB1IP ADAMDEC1 ARHGAP25 SLCO1B3 PLCG2 TPH1 PTPRCAP RGS17 TFF2 UBE2C PLA2G7 PTK2B SOD3 VIPR2 RASSF4 TOX3 ZNF536 RAP1GAP UHRF1 ADAM20 SAMD9L VWDE RSAD2 WIF1 RENBP PTPN6 PRDM8 ATP2A3 AQP9

Column: Table1.docx-5-SELP
Genes (238): SLC16A5 ADAMTSL2 PPM1N SHROOM1 TRNP1 SGIP1 SOX3 SLC7A11 SPOCD1 SEMA3E SLC25A27 SH3YL1 RASD1 SHISA6 SLC44A3 SUSD4 ZFP14 RAB3B SNX8 SPHK1 SRMS SLC39A6 SPECC1 SLC6A6 SLC22A5 TM7SF2 TAS2R13 SNRK TNS4 SOCS1 ADCY1 RND3 SLC14A1 RCN1 SIRPA TCEA3 SPP1 SPAG16 SERPINB1 SHC4 SLC11A1 SPATA17 SYTL2 TACSTD2 TGFB1 SLC7A5 TDRD5 SPTSSB RASGEF1B SERTAD1 SSH3 PLXNB3 SYTL5 RAD54B SERPINB5 RNF43 SLC16A6 SLC10A2 THBD WNT8B XIRP1 THSD4 RHOV SNCA SLC1A4 THBS1 TFPI2 SLC19A2 SLC9A2 SH3GLB2 TG RASGEF1C TANC2 DYNLT5 ADAMTS8 ST6GALNAC1 SPACA3 RGS9BP PLIN1 SMARCA1 RBM11 SLC16A9 WFIKKN1 SRD5A2 STON2 ROPN1L SYDE2 SEMA7A SERPING1 SERPINE2 RASSF6 SIX1 ZDHHC2 RNF128 SYT17 SLC4A4 SORD SHH XYLB TNNI2 SMR3A TFF3 ZDHHC11 SH2D4A SH3GL2 SAXO4 ADAMTSL3 SLC44A4 PRSS50 RND1 TLE2 SIDT1 PNPLA7 RCAN1 SGCG TBX3 SIX4 SPTBN5 SST RIC3 REG1A SLC8A2 SLC16A10 WFDC13 TMC7 SULF2 SEMA5A XK SPTLC3 SLC22A4 SLC7A8 UCN RGS2 RELN TEAD4 SIX2 SHROOM3 SOX8 SNAP25 RNASE1 SGPP2 RGMA STC1 RPRM TNNT3 ADH1B ZG16B ABCA6 RETN SPDYA PLA2G2F REEP6 STX19 STK32A ZFAND2A SPINK1 TMEM125 REG1B AADAC STAR SLC13A3 RASEF RIMS2 SLITRK6 SPMIP8 SLC9A7 STEAP2 SULT2A1 TIGD3 ACCS ROBO1 SYT13 RHPN1 TMED6 SOX2 SGPL1 RGL3 SERPINB11 TESC SNCG PLK5 ZBED2 STMN2 TMEM132A SRPX2 RANBP17 SPIRE2 STAB2 SYT8 TMC4 SMC4 TM4SF1 SLC46A2 SEC11C RASSF3 RASSF9 STEAP4 SH2D1B SLC15A2 TMEM139 TIGD4 SLC5A7 SLC32A1 SOCS3 SEMA3C SPOCK3 SLC6A3 RALGAPA2 PLCD3 SFRP4 SLC25A10 TAS2R4 SERPINE1 REG3A PROC RHOBTB3 SGK2 RASGRP4 SNX31 SPINK6 SOST SIAH3 ADAMTS19 SYNGR3 SERPINA5 SLC27A2 TDRD6 ZBTB7C TREH TKTL1 SLCO4A1 SLC38A4 TEKT5 SOSTDC1 ST3GAL5 RDH10 SPINT2 SNAI1

Column: Table1.docx-5-LAMP3
Genes (237): PDK1 VAMP1 VIM TREML1 MPP1 PILRA NKAIN2 PAG1 MLC1 LAT2 TRAF1 PITX1 NTNG2 IRF4 MS4A6A TNFRSF17 PCDH7 NCKAP1L METTL27 MRC1 PATL2 MME PECAM1 SIRPG ISG15 ORM1 WARS1 PIK3CG LRRK2 PERP MYO1F NXNL2 IRF7 NEDD9 NPTX1 TMC8 MTHFD2 PHGDH MNDA PADI2 LTA P2RX1 PKHD1L1 OLR1 LTF LEF1 MEF2C TRANK1 PAX5 NAIP MS4A1 LILRA4 LIN7A PARVG MAP7 TRPM2 TNIP3 WDFY4 TNFSF11 PASK SIT1 PDE4B ITGB2 MT1M MICB IRF1 MMP9 TRAM1L1 LIMD2 OR5P3 ISL2 IRAK3 LILRA2 PIK3CD LCK ITK NLRP7 NRG3 PIK3R5 MGAM SIRPB1 UGT8 LILRA1 TNFAIP3 PACSIN1 TXLNB ITGAM LAP3 MZB1 SIRPB2 TRAF3IP3 NCF4 SIGLEC9 TREML2 INPP5D TMEM156 LY9 PER3 NYX TNFRSF9 IL2RG LYL1 JAK3 MPEG1 MLKL MTSS2 LY96 SLA MMP7 LGALS2 LILRB4 ISG20 TLR8 SIGLEC7 LCP2 KANK1 TMEM71 PARD3 CGAS TM6SF1 IL3RA LPXN WIPF1 KBTBD8 IL5RA NFAM1 PDE7A NCR3 LILRB3 MAK INA LIPC NFKBIE NFE2 MAP4K2 NLRC4 P2RY10 VSIG4 LILRA5 IQGAP2 IL2RA PHOSPHO1 TYROBP SIRPD NKG7 LILRB1 LILRB2 IL7R LAPTM5 NUP210 PDE3B LRRC25 MEI1 JUP UCP2 MFNG OGDHL ITIH1 MYO1G TNFRSF1B TNFSF14 TRPV4 TRIM2 PIP5K1B PIK3AP1 VNN1 MMP25 TMIGD2 PARP15 INSM1 MCOLN2 IL32 WAS LTB ITGAX TNFSF13B OXGR1 WEE1 IL6R TNF ITGB7 NLRC5 PARP14 TRAT1 TIPE2 PIM2 IRF8 TMEM150B P2RX7 PDCD1 MAP4K1 PARP9 TNFSF8 NAPSA VNN2 P2RY12 P2RY6 NPL MSN TNFRSF13C MAGIX TNFRSF13B TMEM140 P2RY8 VAV1 TNFRSF4 TREM1 NFKBID LYN NMUR1 NOS2 MYCN ITGAL MUC16 NLRP3 ITPR2 LST1 NCF2 PDCD1LG2 VPREB3 ITGA4 P2RY13 LMNB1 TLR9 LAX1 LCP1 TUBAL3 LRRC8E MICAL1 OASL LY86 IL2RB UBASH3A LPCAT1 JAKMIP1 NEURL3 PDE6G

Column: Table1.docx-5-CD101
Genes (240): CWH43 FGF20 CX3CR1 CTAG2 ZBTB32 CXCL5 ELF5 KRT18 CRYM KCNJ3 MATN4 CMTM4 ELK3 EHF DYSF KDELR3 CKS2 CYP3A5 CENPV CLIC6 ZBP1 FOXJ1 DEPTOR CD24 DUSP10 FGFRL1 MEGF6 CHP2 CEND1 ELF3 KBTBD12 CRYZ KCNG1 CFHR4 MYH7B CNTN3 NOXA1 DPP10 CDA DACT2 COMP CLCF1 CPA6 KLHDC8A EDARADD CDH1 DDIT4 CYP2J2 CHI3L1 KCNK13 CXCL8 CELA1 D2HGDH DDX17 KCNQ1 CYP1A1 KLHL5 EMX2 CXCL2 CREM CHST11 EID3 CHRM3 CEACAM3 CUX2 CNR1 CDC42BPA CSRNP1 CLEC4G KCNN4 CPXM1 DLK1 DPEP3 COL5A3 KCNH4 DISP2 DTX4 DHRS3 KIFC2 KLF5 IGFBP2 CEACAM4 KANK3 CYP4F12 CEP19 NSUN7 DGKH HOXD1 DSC3 CREB5 DSE CD177 DLGAP3 MYH3 GAS2 XCL1 CRABP2 CHST15 DHCR24 WNT7B ZAP70 DHRS9 ITPRIP JSRP1 CLIC2 CRLF1 CROT EDAR ZC3H12D GKN1 CEP290 CHIT1 CLEC1A PBX4 NRG2 KREMEN2 DEFA5 CTSE CTXN1 CHRDL2 CDH26 CYP24A1 JUNB FABP6 DDX3Y CMYA5 CXCL14 CXADR E2F8 KRT33B CLDN8 DSG2 KCNF1 CHRM4 KRT32 ELOVL6 DHH KDM6B ZEB2 BTBD8 CPAMD8 HOXB8 CPNE4 CDKN2A CYP4X1 NHSL3 KLHDC7A KCNJ15 HS3ST1 SLAMF1 COL9A3 CYP4F22 CYP1B1 IRAK2 JUN DSP CEBPE HOXD4 DMBX1 KIF23 CLEC4D EDN1 KRTAP5-8 CNTNAP5 CDON CYP4V2 KRT19 DLX6 GAD1 CD93 DPEP1 CPPED1 CEBPB CD151 EHHADH DHRS2 EXTL1 KCNK12 DOC2B EGR1 DDAH1 CSF3 CRISPLD2 EGR4 CXCL3 EFHC1 DCDC2 CST2 MAPK8IP3 JPH1 ITM2C RADX CDK5R1 CLDN3 CFTR CTF1 DUSP2 CLMN CXCL1 DMBT1 DNAH5 CYP4Z1 EGR3 KLF10 KLK1 KIF5C CHST9 DLEC1 CGN CLDN14 ITLN1 FABP4 EFNA5 CDK5R2 IGDCC3 DUSP5 TRMT9B CREB3L3 CHST8 CXCL17 CRTAC1 EGR2 CLDN4 CYB5A CPEB4 DUSP1 CITED2 HES4 IPO11 MYO15A DLL4 CD300LB KRTAP5-9 CIDEA CYP4B1 CDH2 IRX1 ELAPOR2 KCND2 DEGS2

Column: Table1.docx-5-GLI1
Genes (235): LANCL3 NEFM SCN2A NDNF SELE KIF21B RAB3IL1 NTRK2 GSTM5 KCNJ2 PLAT LGI1 HHIP MFAP4 OLFML3 MXRA8 PCP2 PRC1 MB PEG10 NUF2 S100P ELAPOR1 KLRC3 S100B LAD1 KLF17 PLK1 OIP5 OSR2 IRX3 LCN2 GREM2 KIF1A PRPH POU6F2 SIGLEC10 MND1 SAMD13 KRT7 HDAC10 WWC1 PRDM6 PRRT2 GUCA2B RGN NTN5 MCM10 KCNK2 LRRC3B RADIL LILRA3 KLHL31 HHIPL1 TMEM131L LEAP2 ZNF214 ZNF208 SCT SCN11A S100A12 SELENBP1 NUSAP1 KIAA0040 RAD51AP1 PCSK2 MUC13 NPFFR2 RIBC2 NOG NHERF4 SCIN ZNF610 LCN15 KIFC1 KLHL13 GTSE1 KCNAB2 SDR42E1 QPCT RAD54L KCNMA1 GULP1 RTKN2 PCLAF LRRC4B KLHL6 PABPC5 HLF ORC6 LGALS12 LINGO2 ITGBL1 LHFPL5 GREB1 H3C11 S100A8 GPR162 MUCL1 MKI67 LIPH LIF RGS11 RBP4 RUBCNL LCN6 S100A9 PTN MAPK8IP1 H1-5 ID4 SAMD12 RRM2 LGALS4 KCNA5 KCNS1 SEC14L1 LCTL LIFR KRT1 LILRA6 MTARC1 LAG3 REPS2 KBTBD11 KIF20A MYOC LAIR2 RSPO3 ORC1 KCTD1 HJURP PAQR5 PBK PODN KLRF1 PNCK RPS6KA6 LHX8 SCCPDH PTPRZ1 SCMH1 KANK4 IGDCC4 MXRA5 PTTG1 NCAPG LGR4 NDC80 MYL10 RSPO1 REN HAPLN1 PDGFRL MAGEL2 KIF7 SCUBE2 LDLR NTNG1 KIAA1217 LRRC38 LIMCH1 KLRG1 SCGB2A1 MAD2L1 KIF15 ZNF154 LAIR1 NACAD ITGA8 LRRC18 RNF112 RAD51 KRT8 RYR3 NEK2 KRT81 OR8B8 KRT79 MYOZ3 LRRN4CL LGI2 RSPO4 KLHDC7B PDCD4 NCAPH KIF2C PLAC9 PDE7B KLRD1 RNF186 SCRG1 MELK KLRB1 KCNJ10 S100A3 MATCAP1 NALCN HMMR PCDHB9 RBM24 KLF2 KIF11 PNMA2 PNMT NTS RIPPLY2 LAMA5 KIF4A KIF14 LMX1A SCG5 KRT4 PKMYT1 SAMD9 KSR2 NTM SDS KRT20 PTTG2 LIPG LHFPL1 PLIN4 KHDRBS2 KRTAP11-1 PTPRD PGR SCARA5 H1-4 KMO KCNA3 MSLN MYL3 LEFTY1 LRP8

Column: Table1.docx-5-CLEC4E
Genes (154): TARP THRB THEMIS CORO1A SPINK4 ZSWIM4 CDH18 ZNF683 SMAP2 ZP1 TIMD4 AMN1 TCF7 CLEC4C CLEC4F BPIFB1 SPIB SLCO4C1 STK10 CRLF3 SMAGP SLC39A8 TBC1D10C SLAMF8 CLMB CNTN2 TBX21 SSH2 CD1B SLC43A2 CA1 SLC15A3 SLCO5A1 ZNF667 TLR6 SNX20 ZNF280A SUSD3 SLC25A37 CCNJL ZNF80 ZSCAN4 CLNK SLC22A1 STAP1 SFMBT2 SLAMF7 ZNF749 SPINK2 SRGN TBXAS1 SP110 CNR2 SULT1B1 SOD2 STEAP1 TFAP2C CCDC24 TCL1B TACC3 CLEC5A TGM2 SIGLEC5 SNCAIP SLC41A2 SERPINA1 SLCO2B1 CNTN1 SPNS3 SPAG4 ZFYVE9 TAP2 TDO2 CAPN12 CLDN16 BCL2L15 SECTM1 CNGA1 STX11 SLAMF6 COL4A4 STOX1 TLR1 STAT1 CR1 SLC24A4 SPI1 STARD4 CLEC4E SEPTIN6 ZNF831 CP SLC35F3 ZNF626 CRIP1 ZNF662 CMA1 TLR7 CNGA3 SLC1A3 SEC31B TLR10 ZNF90 CLDN23 SERPINB9 SUSD5 CMTM2 ZNF780B SLC26A4 COL9A2 TFCP2L1 ABAT COL22A1 SLC2A12 SLC7A7 CMKLR1 SNAPC1 TCL1A TAP1 CR2 TLR4 SLC6A12 BMP2 ASCL2 SERPIND1 TAGAP CEACAM21 TLR2 CPVL SELPLG SPOCK2 CHI3L2 SPATA13 CPNE5 SEPTIN1 CNDP1 ST8SIA4 SOAT2 STK17A SPAG17 COTL1 TFEC SLC2A3 ZNF704 TIGIT STAT4 SELL SNX10 ADRB1 CPA3 STK17B ZNF267 CLEC7A CR1L

Column: Table1.docx-6-SVM-RFE_Gene
Genes (16): AQP9 PBK HMGCS2 SIX2 S100A8 PPBP PLAC8 SLITRK6 TAFA2 CEACAM6 PAX5 FPR1 KCNJ15 SERPINA1 NIPAL4 ABCC4

Column: Table1.docx-6-RF_Gene
Genes (12): S100A8 ABCC4 PLAC8 TAFA2 SORL1 HMGCS2 HMMR PAX5 SERPINA1 UST CEACAM6 PPBP

Column: Table1.docx-6-LASSO_Gene
Genes (7): FABP4 KIF23 PPBP PLAC8 S100A8 CRISP3 KCNJ15
